Source: Rummagene, which extracts columns of genes from supplementary tables. Genes are given as human symbols even where the study used another organism, and not in the table's order.

Genes (15): AHNAK2, ATOSB, BGN, CD68, COL6A2, CXCL1, CXCL3, CXCL5, CXCL6, MMP2, MYO1F, OAF, RHOB, SLC6A8, TIMP1
Column: ACEL-25-e70844-s020.pdf-1-Hallmarks

Genes (6): CXCL1, CXCL2, CXCL3, CXCL5, CXCL6, CXCL8
Column: ACEL-25-e70844-s004.pdf-0-Unnamed_3

Genes (233): ACTL6A, ACTR5, ADPRS, ALKBH2, ALKBH3, APEX2, ASCC2, ATRIP, ATXN7L3, AUNIP, BABAM1, BARD1, BCCIP, BCL7C, BLM, BRCA1, BRD8, BRIP1, BRME1, C1QBP, CDC45, CDC7, CDCA5, CDK1, CDK2, CDKN2D, CENPS, CENPX, CGAS, CHAF1A, CHAF1B, CHCHD4, CHEK1, CHEK2, CIB1, CINP, CLSPN, COMMD1, CSNK1E, DCLRE1A, DCLRE1B, DDX11, DHX9, DMAP1, DNA2, DPF1, DTL, EME1, ENY2, ERCC1, ERCC3, EXO1, EXO5, EXOSC10, EYA3, FAAP24, FAN1, FANCA, FANCC, FANCD2, FANCE, FANCG, FANCI, FEN1, FIRRM, FOXM1, FUS, FZR1, GINS2, GINS4, GTF2H4, H2AX, HDGFL2, HMCES, HMGB2, HMGN1, HROB, HSF1, INO80E, KAT2A, KAT5, KDM1A, KDM4D, KIF22, KMT5A, KMT5C, LIG1, LIG3, MACROH2A1, MAD2L2, MC1R, MCM2, MCM3, MCM4, MCM5, MCM6, MCM7, MCM8, MCRS1, MDC1, MGME1, MPG, MRGBP, MSH5, MSH6, MUS81, MUTYH, NABP2, NEIL3, NONO, NPM1, NSD2, NSMCE3, NSMCE4A, NTHL1, NUDT1, OGG1, OTUB1, PAGR1, PARK7, PARP1, PARP2, PARPBP, PAXX, PCLAF, PCNA, PIAS4, PIF1, PLK1, PNKP, POLA1, POLB, POLD2, POLDIP2, POLE, POLE2, POLG, POLQ, POLR2I, PPP4C, PPP5C, PRMT1, PRPF19, PSMD14, PTTG1, RAD18, RAD21, RAD23A, RAD51, RAD51AP1, RAD51C, RAD51D, RAD54L, RAD9A, RBX1, RECQL4, RECQL5, REXO4, RFC1, RFC2, RFC3, RFC4, RFC5, RFWD3, RHNO1, RNASEH2A, RNASEH2B, RNF8, RPA1, RPA2, RPA3, RRM1, RTEL1, RUVBL1, RUVBL2, SENP3, SF3B5, SGF29, SIRT6, SIRT7, SLX1A, SLX1B, SLX4, SMARCA4, SMARCB1, SMARCD1, SMARCD3, SMC1A, SMUG1, SSRP1, STUB1, SUPT16H, SUPT20H, SWI5, SWSAP1, TADA3, TAF4, TAF5, TAF5L, TAF9, TDP1, TENT4A, TFPT, TICRR, TIMELESS, TMEM161A, TOP3A, TOP3B, TOPBP1, TRAIP, TREX1, TRIM28, TRIP13, TTF2, TWIST1, UBE2N, UBE2T, UBE2V1, UBQLN4, UHRF1, UIMC1, USP10, VCP, VPS72, WDHD1, WDR33, WRAP53, XAB2, XRCC1, XRCC2, XRCC6, ZGRF1, ZMYND8
Column: ACEL-25-e70844-s013.xlsx-Folha1-Supplementary_Table_3_Downregulated_DNA_Repair_genes_GOBP_DNA_REPAIR_v2024_1_Hs_in_aged_HDFs

Genes (100): AHRR, ATF1, BHLHE40, BMAL2, CBX2, CEBPB, CENPA, CENPT, CREB1, CREM, CTCF, CTCFL, CUX1, DNMT1, DRAP1, E2F1, E2F2, E2F3, E2F4, E2F5, E2F6, E2F7, E2F8, ELK1, ELK4, ETV4, FLI1, FOS, FOXM1, GABPA, GATA1, HMGA1, HMGA2, HMX2, HMX3, HNF4A, IRF1, IRF3, IRF4, JUN, KDM5B, LEUTX, MAX, MAZ, MXD3, MXI1, MYB, MYBL1, MYBL2, MYC, MYCN, NFYA, NFYB, NRF1, PA2G4, PAX5, PCGF6, PRDM13, PRMT3, RFX5, RUNX1, SP1, SP2, SP4, STAT1, TCF3, TCF7L2, TEAD4, TERF1, TFAP4, TFDP1, TGIF2, THAP10, TP53, USF1, ZBED4, ZKSCAN1, ZNF100, ZNF124, ZNF143, ZNF215, ZNF257, ZNF273, ZNF367, ZNF384, ZNF473, ZNF492, ZNF511, ZNF519, ZNF530, ZNF670, ZNF695, ZNF714, ZNF724, ZNF726, ZNF730, ZNF85, ZNF90, ZNF92, ZNF93
Column: ACEL-25-e70844-s018.xlsx-Folha1-Supplementary_Table_4_ChEA3_analysis_of_transcription_factors_associated_with_robustly_downregulated_DNA_repair_genes_in_aged_HDFs

Genes (63): ACTB, BARD1, BCCIP, BLM, BRIP1, CDC45, CDCA5, CDK1, CDK2, CHAF1B, CHEK1, DEK, DPF3, EME1, ESCO2, EXO1, FANCA, FANCB, FANCD2, FANCI, FOXM1, FUS, GINS2, GINS4, HLTF, HMGB2, INIP, KIF22, LIG3, MCM5, MCM8, MCRS1, MDC1, NEIL3, NSD2, NUCKS1, NUDT1, PARP1, PBRM1, PCLAF, PLK1, POLA1, POLQ, PTTG1, RAD18, RAD21, RAD51, RAD51AP1, RAD54B, RAD54L, RBBP8, RFC3, RFWD3, RNASEH2A, RNF138, RNF8, SFPQ, SHLD2, TRIP13, TTF2, UBE2T, UHRF1, WDHD1
Column: ACEL-25-e70844-s011.xlsx-Folha1-Unnamed_7

Genes (100): AHRR, ATF1, BHLHE40, CBX2, CEBPB, CEBPZ, CENPA, CREB1, CREM, CTCF, CUX1, DNMT1, E2F1, E2F2, E2F3, E2F4, E2F5, E2F6, E2F7, E2F8, ELK1, ELK4, ETV4, FLI1, FOS, FOXM1, GABPA, GATA1, GATA2, GATA3, GTF2B, HMGA1, HMX2, HMX3, HNF4A, IRF1, IRF3, IRF4, JUN, KDM5B, MAX, MAZ, MBD4, MXD3, MXI1, MYB, MYBL1, MYBL2, MYC, MYCN, NFYA, NFYB, NRF1, PA2G4, PAX5, PCGF6, PRMT3, RFX5, SETDB1, SP1, STAT1, STAT3, TBP, TCF3, TCF7L2, TEAD4, TERF1, TFAP2A, TFDP1, TGIF2, TP53, YY1, ZBED4, ZBTB33, ZFX, ZKSCAN1, ZNF100, ZNF107, ZNF124, ZNF143, ZNF215, ZNF257, ZNF273, ZNF280C, ZNF318, ZNF367, ZNF384, ZNF492, ZNF519, ZNF530, ZNF670, ZNF695, ZNF714, ZNF724, ZNF726, ZNF730, ZNF85, ZNF90, ZNF92, ZNF93
Column: ACEL-25-e70844-s007.xlsx-Folha1-Supplementary_Table_6_ChEA3_analysis_of_transcription_factors_associated_with_the_FOXM1_DNA_Repair_gene_network

Paper: PMC13774038
